Paper: PMC8741297
Gene lists read by software from the paper's tables and supplementary files (Rummagene). Names were converted to human gene symbols, whatever the organism studied; row order is not kept.

Column: KONI_A_2016158_SM5488.docx-1-Gene
Caption: Supplemental Material  Click here for additional data file
Genes (8): RAET1G, ULBP3, CEBPA, ULBP1, RAET1E, GAPDH, RAET1L, ULBP2
